Paper: PMC9396792
Source: Rummagene, which extracts columns of genes from supplementary tables. Genes are given as human symbols even where the study used another organism, and not in the table's order.

Column: 12935_2022_2686_MOESM1_ESM.docx-0-Genes
Caption: All cell lines were cultured in DMEM (GIBCO, USA) added **1**  Additional file 1: Table S1.. The primers sequences. Table S2. Association between the expression of circWWC3 and the expression of IL-4, CD163 as well as PD-L1 (breast cancer cells). Figure S1. The basic expression of circWWC3 and IL-4 in breast cancer cells. A, qRT-PCR showed the expression of circWWC3 in MDA-MB-453 and MDA-MB-231 cells. B, qRT-PCR showed the expression of IL-4 in MDA-MB-453 and MDA-MB-231 cells. C, ELISA analysis showed the secretion of IL-4 of MDA-MB-453 and MDA-MB-231 cells
Genes (6): CCL17, CD163, CD274, GAPDH, IL10, IL4
